Paper: PMC9019245
Source: Rummagene, which extracts columns of genes from supplementary tables. Genes are given as human symbols even where the study used another organism, and not in the table's order.

Column: main.nxml--Target_protein
Caption: 9, 12, and 13. Among these six CDKs, CDK8 has the lowest degradation efficiency (**Table 1**)  Different CDK family members with multikinase degraderCDK5CDK7CDK8CDK9CDK12CDK13
Genes (6): CDK12, CDK13, CDK5, CDK7, CDK8, CDK9
